Paper: PMC3736541
Gene lists read by software from the paper's tables and supplementary files (Rummagene). Names were converted to human gene symbols, whatever the organism studied; row order is not kept.

Column: BMRI2013-819674.nxml--Batch_no_formulation_code; BMRI2013-819674.nxml--Formulation_code; BMRI2013-819674.nxml--Korsmeyer-Peppas_model
Caption: get a more specific release mechanism, it was seen from the R 2 value (**Table 7**)  Korsmeyer-Peppas model fitting release rate constants (K KP), correlation coefficient (R 2), and release exponent (n) of frusemide from micropellets with different levels of alginate level (−1, 0, and +1)Formulation codeF1F2F3F4F5F6F7F8F9
Genes (7): F5 F8 F9 F3 F7 F2 ATP5PF
